Paper: PMC7904932
Source: Rummagene, which extracts columns of genes from supplementary tables. Genes are given as human symbols even where the study used another organism, and not in the table's order.

Column: 41467_2020_20851_MOESM4_ESM.xlsx-Supplementary_Data_2-Nearest_gene
Caption: Supplementary Data 1-25
Genes (42): ABCA1 AFAP1 ANGPT1 ANKH ARHGEF12 ATXN2 BCAS3 BICC1 CADM2 CDH11 CELF2 CLIC5 COL11A1 COL8A2 EMID1 EXOC2 FERMT2 FMNL2 FNDC3B GAS7 GMDS GPM6B LMO7 LMX1B LOXL1 MAPT ME3 MICAL3 MYOC OVOL2 PDE7B PKHD1 POU6F2 RALGPS1 SCFD2 SIX6 SLC2A12 TCF12 THSD7A TMCO1 TMEM181 TXNRD2

Column: 41467_2020_20851_MOESM4_ESM.xlsx-Supplementary_Data_4-Nearest_Gene; 41467_2020_20851_MOESM4_ESM.xlsx-Supplementary_Data_14-Nearest_Gene
Caption: Supplementary Data 1-25
Genes (81): ABCA1 ABO ACOXL ADAMTS8 AFAP1 ALCAM ANGPT1 ANKH ANTXR1 ARHGEF3 ATXN2 BABAM2 BCAS3 BICC1 CADM1 CADM2 CALD1 CAV1 CDH11 CELF2 CHEK2 CLIC5 COL11A1 CREB5 DDR2 ETS1 EYA2 FAM13A FBXO32 FMNL2 FNDC3B GAS7 GLIS1 GPM6B GTF2E2 HLA-G KLF5 LHPP LMO7 LMX1B LOXL1 LPP LRMDA MAPT ME3 MECOM MOV10 MYOC NPEPPS PDE7B PLCE1 PLEKHA7 POU6F2 PRKAG2 PRKCE RAPSN RARB RELN RERE RIC8B RSPO1 SCFD2 SIX6 SLC2A12 SMAD6 SMG6 SRSF3 STOX2 SVEP1 TCF12 THRB THSD7A TMCO1 TMEM181 TRAPPC3 TRIB2 TRIOBP TTLL5 TXNRD2 YAP1 ZNF638

Column: 41467_2020_20851_MOESM4_ESM.xlsx-Supplementary_Data_5-Gene
Caption: Supplementary Data 1-25
Genes (77): ABO ACOXL ADAMTS8 AFAP1 ANGPT1 ANKH ANTXR1 ARHGEF3 ATXN2 BABAM2 BCAS3 BICC1 CADM1 CADM2 CALD1 CAV1 CDH11 CHEK2 CLIC5 COL11A1 CREB5 DDR2 ETS1 EYA2 FAM13A FBXO32 FMNL2 FNDC3B GAS7 GLIS1 GPM6B GTF2E2 KLF5 LHPP LMO7 LMX1B LPP LRMDA MAPT MCPH1 ME3 MECOM MYOC NPEPPS PDE7B PLCE1 PLEKHA7 PLEKHS1 POU6F2 PRKAG2 PRKCE RAPSN RARB RELN RHOC RIC8B RSPO1 SCFD2 SIX6 SLC2A12 SMAD6 SMG6 SRSF3 STOX2 SVEP1 TCF12 THRB THSD7A TLCD5 TMEM181 TRAPPC3 TRIOBP TTLL5 TXNRD2 YAP1 ZNF638 ZNRD2

Column: 41467_2020_20851_MOESM4_ESM.xlsx-Supplementary_Data_6-Gene
Caption: Supplementary Data 1-25
Genes (73): ABO ACOXL ADAMTS8 AFAP1 ANGPT1 ANKH ANTXR1 ARHGEF3 ATXN2 BABAM2 BCAS3 BICC1 CADM1 CADM2 CALD1 CAV1 CDH11 CHEK2 CLIC5 COL11A1 CREB5 DDR2 ETS1 EYA2 FAM13A FBXO32 FMNL2 FNDC3B GAS7 GLIS1 KLF5 LHPP LMO7 LMX1B LPP LRMDA MAPT MCPH1 ME3 MECOM PDE7B PLCE1 PLEKHA7 PLEKHS1 POU6F2 PRKAG2 PRKCE RAPSN RARB RELN RHOC RIC8B RSPO1 SCFD2 SIX6 SLC2A12 SMAD6 SMG6 SRSF3 STOX2 SVEP1 TCF12 THRB THSD7A TLCD5 TMEM181 TRAPPC3 TRIOBP TTLL5 TXNRD2 YAP1 ZNF638 ZNRD2

Column: 41467_2020_20851_MOESM4_ESM.xlsx-Supplementary_Data_11-Gene_symbol
Caption: Supplementary Data 1-25
Genes (12): CAMP CATSPERB COL4A3 FLNB INTU NME6 PLCB3 PSMB8 PSMB9 SPINK8 TAP1 ZNF589

Column: 41467_2020_20851_MOESM4_ESM.xlsx-Supplementary_Data_13-Gene
Caption: Supplementary Data 1-25
Genes (52): ABCA1 ANGPT1 ANGPTL2 APP BCAS3 CAV1 CAV2 CCL24 CDH11 CDKN2A CDKN2B COL11A1 COL4A1 COL4A3 COL5A2 COL8A2 DDR2 ETS1 FAM89B FGF9 FLNB FMNL2 FNDC3B FOSL1 FOXC1 FOXP1 HMGA2 ITGB3 LAMB2 LGALS1 LOXL1 LRP4 LTBP3 MAPT MECOM NPC2 NR1H3 PPM1A PRSS23 RBPMS SEMA3E SIX1 SMAD6 SPI1 TCF12 TES TFAP2B TGFB3 THSD7A VCAM1 VEGFB YAP1

Column: 41467_2020_20851_MOESM4_ESM.xlsx-Supplementary_Data_14-eQTL_any_tissues
Caption: Supplementary Data 1-25
Genes (59): ALCAM ALDH2 ANGPT1 BMP2 C14orf39 CADM1 CADM2 CALD1 CAV2 CCDC91 CDC7 CDKN2A CHEK2 CLIC5 CTTNBP2 DDR2 DHX35 EFEMP1 ETV7 FAM13A FBXO32 FIP1L1 FLVCR2 GAS7 GEMIN8 GFPT1 GLIS1 GNL2 GTF2E2 HSF2 JAZF1 LHPP LMX1B LRMDA LTBP2 LYPLAL1 MAP7 MAP7D1 MRPL39 MXRA5 NUDT7 PAQR8 PRKCE RAPSN SALL1 SLC2A12 SMAD6 SNX17 SRR STOX2 TBKBP1 THSD7A TLCD5 TMEM181 TRIB2 TRIOBP TSC22D2 VCAM1 WLS

Column: 41467_2020_20851_MOESM4_ESM.xlsx-Supplementary_Data_14-eQTL_retina
Caption: Supplementary Data 1-25
Genes (15): ALCAM CCDC91 CLIC5 COL8A2 GAS7 MOV10 NOC3L NPC2 RERE SLC2A12 SNX32 SRR SURF1 TRIOBP VCAM1

Column: 41467_2020_20851_MOESM4_ESM.xlsx-Supplementary_Data_14-Genes_within_significant_pathways
Caption: Supplementary Data 1-25
Genes (37): ABCA1 ANGPT1 ANGPT2 ANGPTL2 ANTXR1 APP BCAS3 CALD1 CDH11 CHRDL1 COL11A1 COL4A1 COL8A2 DDR2 EFEMP1 ETS1 FMNL2 FNDC3B GJA1 KLF5 LGALS1 LMO7 MECOM MYOF PITX2 PRSS23 RORA SEMA3C SEMA3E SMAD6 TCF12 TFAP2B TGFB3 TGFBR3 THSD7A TSC22D2 YAP1

Column: 41467_2020_20851_MOESM4_ESM.xlsx-Supplementary_Data_14-eQTL_sQTL_PAINTOR_variants
Caption: Supplementary Data 1-25
Genes (51): ALCAM ALDH2 ANGPT1 ARHGEF12 BMP2 C14orf39 CADM2 CALD1 CASP7 CAV2 CCDC91 CDC7 CDKN2A CHEK2 CLIC5 CTTNBP2 ETV7 FAM13A FIP1L1 FLVCR2 FNDC3B GAS7 GFPT1 GLIS1 GPM6B GTF2E2 HSD17B7 HSF2 LHPP LMO4 LMX1B LPP LYPLAL1 MAP7D1 ME3 MRPL39 MXRA5 NUDT7 RAPSN RPS6KL1 SALL1 SMAD6 SNX17 SRR TBKBP1 THSD7A TRIB2 TRIOBP TSC22D2 VCAM1 WLS

Column: 41467_2020_20851_MOESM4_ESM.xlsx-Supplementary_Data_17-gene
Caption: Supplementary Data 1-25
Genes (88): ABHD18 ACP2 AFAP1 AKR1A1 ANKH AP1B1 ARL17B ARL2 BICC1 C22orf23 C22orf31 CADM2 CAPN1 CISD1 CSF2RB CTTNBP2 DDB2 DDIT4L DYNLT1 EEF1AKMT2 EFEMP2 EMID1 EWSR1 FHL3 FIBP FNDC3B FOXQ1 GALR3 GARNL3 GCAT GLP2R H1-0 HIKESHI HLA-G IL6ST JOSD1 KCTD20 KREMEN1 LAMTOR3 LHPP LMX1B LOXL1 LRMDA LRP4 LRRC37A LRRC37A2 LSM8 LTBP3 MADD MAPKAP1 MEAF6 MICALL1 MVB12B NEFH NEO1 NF2 NPAS4 NPTN NR1H3 NUP160 PACSIN3 PCNX3 PICK1 PPIL1 PRSS23 PXT1 RAPSN RELA RERE RNF26 RTL10 SEMA3E SIX6 SLC2A8 SLC35D3 SNX15 SYTL2 TFAM TLCD5 TRIOBP TSR1 TTLL5 TXNRD2 VARS2 WNT3 WNT9B ZMAT5 ZNF408

Column: 41467_2020_20851_MOESM4_ESM.xlsx-Supplementary_Data_17-gene_name
Caption: Supplementary Data 1-25
Genes (97): ABCA1 ABHD18 ACP2 AFAP1 AGBL2 AKR1A1 ANKH AP1B1 ARL17B ARL2 BICC1 C22orf23 C22orf31 CADM2 CAPN1 CISD1 CRHR1 CSF2RB CTTNBP2 DDB2 DDIT4L DHRS7 DYNLT1 EEF1AKMT2 EFEMP2 EMID1 EWSR1 FHL3 FIBP FNDC3B FOXQ1 GALR3 GARNL3 GAS7 GCAT GLP2R H1-0 HIKESHI HLA-G IL6ST JOSD1 KCTD20 KREMEN1 LAMTOR3 LHPP LMX1B LOXL1 LRMDA LRP4 LRRC37A LRRC37A2 LTBP3 MADD MAPKAP1 MEAF6 MICALL1 MVB12B NAA38 NEFH NEO1 NF2 NPAS4 NPTN NR1H3 NUP160 PACSIN3 PCNX3 PICK1 PPIL1 PRSS23 PSMC3 PXT1 RAPSN RELA RERE RNF26 RTL10 SEMA3E SIX6 SLC2A12 SLC2A8 SLC35D3 SNX15 SYTL2 TFAM TLCD5 TRIB2 TRIOBP TSR1 TTLL5 TXNRD2 VARS2 WNT3 WNT9B ZMAT5 ZNF408 ZNF638

Column: 41467_2020_20851_MOESM4_ESM.xlsx-Supplementary_Data_18-Gene
Caption: Supplementary Data 1-25
Genes (11): AFAP1 ARL17B CLIC5 COL8A2 GAS7 GNL2 LRMDA LTBP3 MVB12B SLC2A12 SRSF3

Column: 41467_2020_20851_MOESM4_ESM.xlsx-Supplementary_Data_19-ens_gene_id; 41467_2020_20851_MOESM4_ESM.xlsx-Supplementary_Data_19-gene_symbol
Caption: Supplementary Data 1-25
Genes (41): ANGPT1 ANKH ARHGEF3 BICC1 CACNA2D1 CADM2 CDKN2A COMMD6 CTTNBP2 ECHDC3 FKTN GARNL3 GMDS GNPNAT1 IL6ST KCNJ1 LPP MAP3K5 MCM3 MEIS1 MET MNS1 MYLK4 NIPSNAP3A NUDT7 OXSM PAQR8 PKN2 PLCE1 PRSS23 RNPC3 RSPO2 SCFD2 SEC62 SEMA3A SH3TC1 STAM2 STOML1 TMCO1 TMEM106B TMEM135

Column: 41467_2020_20851_MOESM4_ESM.xlsx-Supplementary_Data_20-Gene
Caption: Supplementary Data 1-25
Genes (50): ALCAM ANGPT2 APP ARHGEF3 CADM1 CCDC91 CELF2 CHRDL1 CLIC5 CREB5 DDR2 EFHC2 EYA2 FAM13A GABPA GJA1 GLIS1 GPM6B GPR88 GTF2E2 HLA-G HSF2 MAPT MCPH1 MXRA5 NDP NPEPPS PCLO PITX2 PLEKHS1 PRKX PSMG1 PTHLH RERE RPE65 SCFD2 SEMA3E SEPTIN7 SLC2A12 SLCO3A1 SMAD6 STOX2 SV2B SVEP1 SYNE3 THRB TRIB2 TTLL5 YAP1 ZNF638

Column: 41467_2020_20851_MOESM4_ESM.xlsx-Supplementary_Data_21-Target_genes; 41467_2020_20851_MOESM4_ESM.xlsx-Supplementary_Data_21-Target_ID
Caption: Supplementary Data 1-25
Genes (16): ABCA1 ANGPT1 APP CDC7 CHEK2 COL11A1 COL4A1 CYP26A1 DDR2 NPEPPS PDE7B PRKCE PTHLH RARB RPE65 THRB

Column: 41467_2020_20851_MOESM4_ESM.xlsx-Supplementary_Data_22-gene
Caption: Supplementary Data 1-25
Genes (20): AFAP1 AGBL2 ANGPT1 ARHGEF12 BICC1 C14orf39 CAV2 DDR2 ETS1 FMNL2 FNDC3B GAS7 LMO7 LMX1B MECOM PDE7B SRSF3 THSD7A TMCO1 TXNRD2

Column: 41467_2020_20851_MOESM4_ESM.xlsx-Supplementary_Data_23-gene
Caption: Supplementary Data 1-25
Genes (14): AFAP1 ANGPT1 ARHGEF12 BICC1 CAV2 DNAH6 EYA2 FMNL2 FNDC3B GAS7 PDE7B THSD7A TRIOBP TXNRD2

Column: 41467_2020_20851_MOESM4_ESM.xlsx-Supplementary_Data_25-Gene
Caption: Supplementary Data 1-25
Genes (8): AFAP1 ANGPT1 ARHGEF12 C14orf39 GAS7 LMX1B ME3 TMCO1

Column: 41467_2020_Article_20851.nxml--Nearest_gene
Caption: A summary of these results for the previously unknown loci is provided in Table **1**  Summary of the previously unreported POAG risk loci annotation and functional studiesNODDR2PITX2GJA1SEMA3EANGPT2YAP1TGFB3SMAD6MAPTAPPMultipleCHRDL1
Genes (29): ALCAM ARHGEF3 CADM1 CELF2 CLIC5 CREB5 DDR2 EYA2 FAM13A GLIS1 GPM6B GPR88 GTF2E2 HLA-G MAPT NPEPPS PITX2 RERE SCFD2 SEPTIN7 SLC2A12 SMAD6 STOX2 SVEP1 THRB TRIB2 TTLL5 YAP1 ZNF638

Column: 41467_2020_Article_20851.nxml--eQTL_any_tissue
Genes (22): ALCAM CADM1 CCDC91 CLIC5 DDR2 FAM13A FIP1L1 FLVCR2 GEMIN8 GLIS1 GTF2E2 HSF2 MRPL39 MXRA5 RERE SLC2A12 SMAD6 TRIB2 VCAM1 WLS YAP1 ZNF638

Column: 41467_2020_Article_20851.nxml--eQTL_retina
Genes (7): ALCAM CCDC91 CLIC5 RERE SLC2A12 VCAM1 ZNF638

Column: 41467_2020_Article_20851.nxml--Gene-based_tests
Genes (15): CLIC5 ECHDC3 GLIS1 GPR88 GTF2E2 MXRA5 NPEPPS RERE SCFD2 SEMA3E SLC2A12 SMAD6 TRIB2 YAP1 ZNF638

Column: 41467_2020_Article_20851.nxml--Genes_within_significant_pathways
Genes (11): ANGPT2 APP CHRDL1 DDR2 GJA1 MAPT PITX2 SEMA3E SMAD6 TGFB3 YAP1
